Paper: PMC11494190
Gene lists read by software from the paper's tables and supplementary files (Rummagene). Names were converted to human gene symbols, whatever the organism studied; row order is not kept.

Column: 41598_2024_75438_MOESM1_ESM.pdf-4-Unnamed_0; 41598_2024_75438_MOESM1_ESM.pdf-5-Unnamed_0; 41598_2024_75438_MOESM1_ESM.pdf-7-Genes
Genes (11): CDC25B CDK4 GZMB IQGAP3 MCM4 MMP1 MMP7 SLC7A5 TEAD4 TRIB3 UHRF1
